Paper: PMC3714390
Source: Rummagene, which extracts columns of genes from supplementary tables. Genes are given as human symbols even where the study used another organism, and not in the table's order.

Column: ijmsv10p1136s1.pdf-60-NHP2L1
Caption: The stable cell line was established after transfection of the KRED-lamin B1 expressing vector (**Supplementary Material**)  Supplementary tables and figures  Click here for additional data file
Genes (46): ADAD2, ALG13, ANG, ARFRP1, ARSG, BCAP31, BIRC5, CLEC1B, CPPED1, CRLF2, CXorf58, DDT, DIPK1A, DLG1, FRG2C, GABRR3, GPHRA, GPRASP1, HLA-A, KIR3DS1, KLHL7, LANCL3, MAP4, MARK2, MFSD12, MS4A3, MYBBP1A, NGDN, NSRP1, PITRM1, PLIN1, PPP1R17, PRKRA, RGL3, RNASEK, RO60, RRP12, SCML1, SLC44A3, SLCO2B1, STPG3, TRIQK, VSIG4, ZNF30, ZNF302, ZNF566

Column: ijmsv10p1136s1.pdf-61-PLA2G6
Caption: The stable cell line was established after transfection of the KRED-lamin B1 expressing vector (**Supplementary Material**)  Supplementary tables and figures  Click here for additional data file
Genes (6): ANG, DDC, PRAP1, PWWP2B, SEMA5B, VNN2

Column: ijmsv10p1136.nxml--Gene_Symbol
Caption: counts-lamin through read counts-histone. A schematical description is given in C: lamin-localized genes (Table **4**)  lists the first 13 of the 57 most affected genes which show read counts solely in the lamin B1 probe but not in the H2A-KRED control (schematized shown in Table 6, which demonstrates their possible spatial intranuclear localization). The right column describes the physical mapping of the chromosomal regionsSPRYD7NHP2L1ALG13RNASEKRGL3SLC44A3GPRASP1MYBBP1AFRG2CCPPED1TRIQKMAP4PRKRA
Genes (13): ALG13, CPPED1, FRG2C, GPRASP1, MAP4, MYBBP1A, PRKRA, RGL3, RNASEK, SLC44A3, SNU13, SPRYD7, TRIQK
